Source: Rummagene, which extracts columns of genes from supplementary tables. Genes are given as human symbols even where the study used another organism, and not in the table's order.

Genes (2249): SND1 C1QB H3-3A INPP1 NFKBIB EBNA1BP2 CCDC28A LPAR1 SSR4 SPTLC3 NOP58 CAD ISOC1 ZC3H15 SRPRB PPP2CB LAMTOR4 RNF216 BRIX1 RANBP3 GLO1 CEBPB HSPA8 ECT2 WIPI1 RRP36 POLA1 AEBP1 SMC2 SLC7A11 STIP1 PSTPIP2 SPDL1 RALGAPA1 COPZ1 CRKL GSK3B GPN1 RPL23 TNPO2 ANXA4 PPIB SEPTIN7 SCAMP4 REV1 MEN1 PCYT2 LTF UBE2A RPL7A TPM3 ABCG2 ITK CDCA8 TMX1 PCMTD1 RPS17 RPS24 C1QBP SHC2 NDUFA6 APLP2 HSD17B14 HPCA SERPINB1 DMTN ATP5F1C SRSF11 ATG3 PRPSAP2 SLTM NDUFV2 CD79A CD164 CEP350 RPSA TMEM9B UTP3 ATP5F1D PI4KB CDK9 LYPLA2 GGNBP2 CYFIP2 RGS18 CCT4 USF2 IFITM3 COPE ADA RPA2 TMX4 NACA NEURL1 ABCB7 COX7C RPS28 WDR36 PLEKHM1 BYSL AP2B1 TAL1 ILF3 SKAP1 ULK2 HIP1 DENR BANF1 PSMD7 CBR1 BRK1 VARS1 TMEM11 NCOR1 CBX5 PLEKHO2 UHRF1 RPL10A CLPTM1L VDAC2 POMP IQGAP1 TMSB4X DDC PLAC8L1 C1QA DAB2 HPD TMEM131 HNRNPD ATP2B4 UGGT1 PACSIN2 CA6 HAVCR1 ELL2 CDK2AP2 LMNB1 ANAPC16 DUSP1 TMEM35A MEGF10 GAR1 LMNB2 GLOD5 FAM177A1 GAPDHS RPS29 PLEKHH3 SRI CTDSP2 JMJD1C SYNJ1 BCL2L1 SSH3 EEF1D NUP88 NMRK2 RAB11B MFNG ERG SMC3 GPS1 TOP1 BCL2L10 AHCY CCNB1 UBTD2 MDP1 LTA4H IDH1 PAM16 ANKFY1 ARHGEF9 ZMPSTE24 CIAO2A PIM1 POLR2L NEK7 API5 SNX12 ATF6 PRDX5 NDUFA1 SAV1 RELB MACROH2A2 ALOX12 FHIT TRPT1 GNPTAB ING3 GTPBP1 LGMN SLIRP SERINC2 RPL22 STRAP XPO6 RNF115 NT5DC4 HCK ADGRD1 G3BP1 NAGK FOSB CDCA5 DNAJC7 HEXIM1 MFAP4 SUCLG1 IRF8 PSMB1 NPC2 UBQLN4 MRPL23 DOCK8 POLDIP2 VCP TUBB4B ATP5PO RPS4X POLR2B SMARCD2 MXD3 ADIPOR2 SLC38A12 TSPAN31 PLCG2 KNSTRN RABGAP1L UBE2G1 MOB1A SEPTIN2 IDS RPL17 LNPEP ECSIT SSR2 ZFHX3 CLEC14A CENPE RPL26 PKDCC VMA12 ARPC1B COTL1 ARPC3 NAXD MPPED2 PPP1R12C SELENOW AOC2 RASAL3 SAR1B CTDSP1 RAB21 CTNNA1 COPB1 PRIM1 RPL24 TGFBI RBX1 PTBP3 ANP32B TNMD MPI CHMP1A COX6B2 TSPO2 ABCB10 NIP7 CNN2 EIF2S3 NARS1 NFIL3 LDHA HIF1AN STAT3 SMARCA5 VPS28 SOX6 RASGEF1B SCIN KIF22 ALDH8A1 SQSTM1 TNRC6A CDK1 CCNI SPICE1 CDC42BPA TBC1D2B DLST TAGLN2 GMIP SH2D3C YWHAZ KMT2E PSMA5 CLHC1 ARL6IP1 ARID4B DDX21 GMPR2 OS9 MARCO MBD2 LYZ ESF1 RALGDS RPS13 PKN2 PRR14 GALNT1 SLC6A9 DOCK7 TFPI2 TRIB3 PTPN6 SEC24A HNRNPK ARHGAP25 RABEP2 CYC1 SLC35B2 STAT2 PACC1 ECHDC2 ACSF2 UBE2E3 WDR5 SPRYD3 USP4 PES1 TP53 PRUNE2 SLC25A18 PRDX4 SELENOS RAB11A TXNDC17 PPP1R12A NUSAP1 HAGH SELPLG IER2 PRSS16 HIGD1A EMP2 GYS1 PNISR METRNL PCBP2 RPL37A BIRC5 TOMM6 SNRPC SUMO3 RPS2 LRPPRC CISD2 VMA21 FOS RFC2 PSMB3 NUP210 ABCF1 HPS5 CFL1 HYOU1 HYPK KPNA1 NDUFA2 TMED3 ASB8 ATP6V1H RPL36 COPB2 SIRT1 AKIRIN2 RSL1D1 EXOC3 ALYREF YIPF6 CTSD EDEM1 PPP5C LAMTOR5 RPS6 IER5 SDAD1 MVP MEF2A IPCEF1 VBP1 SSR3 ABRACL NPEPL1 SYNCRIP NIPSNAP3A AK2 GLRX2 NDUFA8 EPOR ADGRG1 PIK3R1 TXNDC9 RPP14 PBDC1 RPL23A FKBP15 LIMS1 TAF12 CCDC47 MINDY1 SMARCD1 SLC38A2 RPS6KA1 IRF7 DLGAP5 UNKL RBBP7 RAP2B PPAT MYBBP1A AGAP2 OGA NRF1 PSMB8 LPCAT3 SLC7A7 SPRED1 SGCG RPL35 PLEKHB2 GMFB CDC42SE1 ELMO1 CCT7 IRF5 THY1 KLHL21 TAMALIN RPL31 CNPPD1 HPF1 CCT6B GOLGA4 PLK3 RPS20 IMMT SEPHS2 LONP1 NDUFS4 HSPE1 DENND2C GINM1 CMTM6 LRCH1 UTP4 VAMP8 PHF11 EIF5B PHB1 COX7A1 SPNS3 RAB6A CRLF3 FHL1 IMP4 NCAPD2 RSL24D1 KIF15 SRFBP1 FUBP1 ARHGAP15 PLXDC2 EPC2 UBA1 MDN1 CFD NDUFB11 ITGA2B COA6 VAMP3 ATP6V0E1 VPS25 DUSP7 CARD19 RAB41 SEC13 NDUFB2 APH1B SURF6 ZCCHC7 PRDX2 RPLP2 ETV4 MRPL33 PDCL3 ATP5F1B STAT4 ENPP1 NT5C3A SKAP2 S1PR5 DRAM1 PRDX1 RPL32 NNT NAP1L1 LETM1 CKB NT5DC2 AP2S1 HPGD MTA2 GDAP2 RPL34 UBE2T MEF2C ALDH6A1 ACP5 DRAP1 HINT1 NCCRP1 DLK2 NDUFB4 DNASE2 HM13 DEPTOR NAA20 P4HB SNRPB UBE2V2 RPL12 IL10RA MYO1C RNPC3 STXBP2 ATP6V0B ACTR3 G2E3 LXN TRA2A HOPX COPA PPOX ALOX5AP VEGFC HIGD2A SCPEP1 PSMA2 ATP13A2 ATP2A3 DRG2 UROS GLMP RTF1 FAM107B KPNB1 TBCA SEPTIN12 POLR2A SLC39A1 DDB2 RPL38 ARL11 TCN2 PPIF APOL1 CYBB HSPA9 PHYH FABP3 OLA1 DAP JUND SPTSSA SDHC SELENOK PLPP3 MME PAFAH1B3 RHEBL1 RPS26 PIKFYVE EDF1 CHAF1A CDKN3 HAMP SF3B2 MRPL54 DOP1B WEE1 FUNDC2 ATP6V1G1 SMIM15 AKT1S1 RGCC DNMT1 ID1 SHMT1 FBXO5 GJA1 NKD1 SRPRA PLEKHJ1 CAPZB RRAS RPS25 CLASP2 ENO3 ZBTB16 PLCB3 PTP4A3 FES EIF4H SLC25A22 PTPN23 PLIN3 SEC11A CDV3 HERC5 RFC5 TACC1 PARP14 PRDX6 BLNK PRODH2 SNRPG SLMAP CST3 TUBG1 SMARCE1 PRKAG1 MAP4K4 RPL4 LLPH RPS16 SERPINE2 C1QC COX6C TRIP12 SRSF9 MYO1F UBAP1 CHP1 TMEM256 TSPAN6 CARM1 FBXO9 OSTM1 GNL3 HERPUD1 ACOD1 PFDN1 TSR2 ATXN2L KRI1 KARS1 FAM76B RPLP1 CCND1 RIPOR3 VPS35 TM9SF3 BLOC1S2 DPP3 TYMS MTHFD2 RPF2 USP36 ENOSF1 TUBA4A SCAMP2 NDUFS8 THEMIS2 CKAP2L TPP2 EBAG9 PNO1 HUWE1 SFPQ ALAD NAF1 ADAM9 TXNL4A REL HSD17B1 RBM38 GAB1 FLNA SH3BP5 DAPP1 AP2A1 SBF1 CACYBP TSKU WDFY1 CCT3 BSG ERLIN1 RACGAP1 SEC61G PSMD1 MPZL2 WAPL ATP7A RPL15 EPN2 RSRP1 IL34 HDAC9 NAA50 PELI3 IK LIPH FOSL2 BTG1 PCNA SRGAP2 PPP1R18 OPA1 FMO5 SRSF10 AURKB CTSF STX4 ALAS2 DMXL2 NEDD8 MMP28 UBE2S ARHGDIA RPL28 DICER1 EEF2K PTGS1 DENND4B TIMM8A PEX11G CPA5 BTK RRM2 RBBP4 CREBL2 MYG1 CAP1 ARF5 COX6A1 FLII ZFX SMIM14 ELAVL1 BAG6 NDUFC2 PIK3CG NDUFB9 LETM2 GCAT ACADL GLB1L ELF2 NUFIP2 IMPA1 EIF3I GCA SNRPE AHNAK PISD POLD4 CPNE1 PARP1 CSF2RB ZNF395 IST1 NCF2 RABL3 MRTO4 DHRS9 PSMA8 PLK1 FAM43A TMEM147 VPS26B PPAN STAM2 FKBP8 IL1B AP1G2 DNASE1L3 COX4I1 PRKCQ ALAS1 FEN1 ST13 HERC1 KCNIP3 PER3 WDFY4 THEMIS CCT8 TENT5C SLC15A4 RALBP1 PSME1 SEPTIN3 FBL DDI2 XBP1 ATP10D BTF3L4 CCDC88B SLC39A7 GNG2 CIAPIN1 LIG1 SLC6A7 NKTR CAMK2G RBBP9 RAB44 ROCK1 UQCRH KLHL26 CMIP MTMR6 AKR1A1 SKA1 RPS23 GALM SNRPA CUL4B CLIC1 PCLAF AIRIM MRPS18B EIF2AK1 COMMD7 CLCN7 UAP1L1 ATP5PB CIART PGD NOP56 TMEM229B KCTD10 IKZF2 PPP2R1A COMMD1 M6PR NARF KLF1 PSMB6 PDLIM1 MEAF6 STXBP3 HAX1 PSD3 PCMT1 PCF11 F13A1 PSME2 NFRKB CD2AP GABARAPL2 BCL10 EFCC1 TMED8 PRPF4 HIBADH CANX IRAK3 NSD2 MOSPD2 WDR43 AIMP2 ACSS1 GLYR1 XIAP LAMTOR2 CTSC DEK ESD EFHD2 CNPY1 FNTB MYOD1 STT3B CHMP3 EIF1AD AAMP E2F8 MDFIC ZNF827 RECK BMS1 PFDN2 SAMD11 NSFL1C CDC25B PLXNC1 FARSA CYP4F3 EEF1B2 AP1B1 ZBTB18 SSU72 LITAF RPA1 RPS15A RUNX3 HDLBP SERINC5 SUCLA2 GLRX5 APLN SPG21 MOXD1 GCN1 HSP90B1 TMEM33 PGLYRP1 AFMID MPC2 GRAMD1C GNG5 POP7 NCKAP1L PINX1 COPS2 COL4A1 PER2 CMPK1 SKP2 ZNF318 TM2D3 MCM5 CYRIA CEP85L TPT1 GOLGA7 RNF7 SH3BGRL CEP131 NCOA4 HP1BP3 MAD2L1 SLC11A2 DNAJC1 MYOCD RUNX1T1 NUP93 MVB12A TMOD4 CENPW GBP1 SDF4 PRPF38B LSM8 DNAJC19 NCF4 CCNG1 PIK3CD LUZP1 ROMO1 MRPL21 GLCCI1 DCAF7 CIAO3 PSMG4 LARP6 SDHB PPP6R3 MAPK11 MRPL57 DCK LY75 TNRC18 PPME1 ETNK1 CD53 ARL1 STK26 PARK7 DUSP2 LRP10 PRELID3B TAF11 RBMX GGH ANP32A SPTLC1 SMC4 C1GALT1C1 DKC1 INPP5D AMN1 TMED9 NDUFB7 SLC51A RAB5C OSTF1 SPOCK3 SGK1 ELOB SPCS3 ENTPD1 MICOS10 WASHC1 NOL12 RPS7 BRMS1 WDR83OS CS DNM1L EFR3A TOMM40 RAB22A CDC20 SEC62 GDE1 ARL8A IDH2 DLAT CD63 ATP5MC1 DCAF11 EIF1AX CPOX MAFF CSNK2B CENPM ILF2 ETS2 GZMA WASF2 CCDC167 RGS2 NDFIP2 TFG PFDN4 PUM3 ZFR2 SRP54 DUSP5 NIFK NONO LIMA1 DDX27 CD22 MRPL32 EP400 MAU2 TMA7 CTSA CST7 CEBPG SFT2D1 VASH2 H1-10 E2F4 RNF185 YTHDF1 KHSRP PARP3 TNRC6C BMP2K BCCIP PRSS58 VPS4B RPL19 EMC1 SMAP1 SUPT6H NPM3 FAM171B MYO9B RPF1 SCAF11 KIF2A TPX2 MDH2 HEBP2 TPRG1 CNOT9 GANAB DYRK3 MAGT1 AGTRAP SIK1 ANKRD13C KANSL3 FLI1 ATP11A AP4S1 TLN1 RNF13 TMEM120A ACTR1A SGSM3 HSDL2 NPC1 TTLL4 PEAR1 AMD1 SCYL2 KCNK4 SLC47A1 CLGN HMOX1 C12orf57 RPS12 FAM162B SEPTIN6 EIF3M SRP72 MRPS18C DNAJB11 MYH10 USP10 IBA57 LMO2 CCDC86 ID2 TBK1 ETFB ATP11C TARS1 RFC1 CORO1A SH3BGRL3 TMC8 TBCE RPL11 KIF4A COX6B1 RAP1B ATP2A2 XAF1 ZNF706 RPL7L1 TMEM14A IFT81 CLASP1 RRM1 IPO7 PTGR1 FOXO1 PDZD8 ATAD2 CSTA NCOA3 PAF1 DUSP6 EDC4 SEC63 NME3 ACOX3 PSMA4 SDC4 IFI30 GPX4 POLE2 PLCG1 ITGB2 TNFRSF1A TPD52 CMTM7 DNAJC8 CPXM2 SPTB CPLX2 MTFR2 HAUS1 NOTCH2 NDUFB10 RHD MAP3K1 CASP8 SLC40A1 PSMA3 KPNA2 NAGA RPL27 CDIPT TOX2 PELP1 NDUFS7 ITPRID1 TOLLIP RNF10 H1-0 LAMP2 EXOSC10 UPRT AMFR ID3 ABCE1 PSMD12 PSMG3 UTRN SLC39A10 ANK3 SARNP CCNB3 ATP6V1F SF3B1 RBM41 GALT CLPP ANO2 BRI3 GSTO2 LEMD3 AURKA CPE CYFIP1 SLC37A2 MGST3 HMGB2 ZSWIM8 CHCHD2 ARAF XPNPEP2 ANLN GORASP2 HNRNPUL1 FOXO3 CMKLR1 RAPGEF6 MCM6 ACADVL WIPF1 CADM4 TFPI AARS1 EIF3A NR1H3 UQCRFS1 APMAP TMBIM6 SLC44A2 SLC25A33 GNG10 TMEM205 MGMT ATL3 TRADD YBX1 KDM5C MCM7 TRAM1 ATF1 ARF6 SH2D1B USHBP1 DDX5 SHC1 RNF144B CREG1 VPS26A TIMM10 SAE1 CEBPD TMEM18 ITPR3 SGPL1 RIMKLA P2RX5 PAM PDIA3 CDK2 GSE1 ADAM33 PERP BRDT SH3BP2 ZBTB39 MLLT10 NUP50 HMMR GNAI2 NDFIP1 MYCBP CD99 MIS12 CARD9 PTEN ARFGEF1 MANF FOXP4 MYPN DENND5B ENAH ATP5PF ISCA2 MARK3 GNAI1 PTP4A1 H3-3B CTBP1 SPC25 DEGS1 BRD4 HIKESHI PRRC2B COQ8A SLC49A4 TIA1 RNF19A TICAM2 UQCRC2 YES1 RPL35A HACD4 ACTN1 SOWAHD NAPSA TXNRD1 ESPL1 NHP2 PLA2G15 PI4K2B EIF3D ARFIP1 NOAZFP CSK RPL7 TRPV2 HSP90AB1 DYRK1B SUCLG2 HS6ST2 MAP1LC3B HCLS1 EHD4 HADHB IL2RB ATF7IP MYL4 PFDN5 DOCK10 SP4 NUCB1 EPRS1 IKZF1 H2AX CSDE1 POLR2I RALGPS2 CDCA7 RIN3 PGRMC1 TRIM25 COPS7A HIRIP3 COXFA4 SNRPD2 ZFR TKTL2 RNF128 PARVB TOMM5 ITPRID2 HEXB SMNDC1 CCN1 HMGA1 METAP2 SESN1 IVD ARF1 UBA52 BCAS2 BIK PTPN1 PPM1G NOSTRIN SLC27A3 ASNS PAIP2B LMAN2 U2SURP NDUFV1 ENY2 LEPROTL1 FAU HBZ PSMC2 SPNS1 DALRD3 PRKD2 TCTA UBE2D2 VAMP5 NOP10 GBP3 PSMB9 USP33 GUSB RNASET2 SLC25A28 SIRT2 HARS1 LTB4R CNP LUC7L2 PTPN11 EMC7 RIPOR1 HAT1 PRDX3 G6PD SRP9 EPHX2 RGS13 UQCRQ ATP23 DNMT3B FAXDC2 CNDP2 RPS14 LPGAT1 UNC5B IRF1 NUP153 SLC2A6 GSR ZFAND6 TPP1 KLF17 AK1 TOP2A TRAPPC1 MXI1 PNN EIF4EBP2 RGL1 RPL18 PAGR1 MMP9 GALK2 ALDH16A1 CDC42 STK17B SEC23B HACD3 DYNLRB1 R3HDM1 UBE2R2 RSU1 NHERF1 PSMB5 MFAP3L TEX2 CSNK1A1 PPP1CB NCAPG2 SLC45A1 EIF4A2 PARP8 TACC3 DEDD2 MRPL47 PLEKHF1 GAK PRKCSH ATG13 ARPC4 KTN1 ATF3 MBNL3 CYB5R3 ARHGEF1 ZDHHC13 GMPS RRP8 HYCC1 TRIQK VTA1 RAMP2 ATP6V1D NCAPD3 TCP1 CCDC25 FAM53B MRPS15 UBE2I LRRFIP2 GET3 NDUFV3 STUB1 TMEM50A RWDD1 RAP2C UBA3 NR4A1 FNBP4 EIF4EBP1 NUF2 EML2 SEC61A1 IL13RA1 APEH GMDS PDCD11 LYN PSENEN MICAL1 BLOC1S6 PEF1 PARVG B3GALT2 GLIPR2 PIGQ NUP205 CNR2 DUSP22 ATP6V0D1 ACSS2 LSM7 CENPF RPL6 DCP2 CMTM3 SRSF5 ACAA2 RPS19 SUSD6 ELOVL5 ARPC2 CALHM6 ARID4A DARS1 RAB5B PRPF40A GBA1 AIMP1 TMEM248 SNRPA1 PSMC3 ASPM PPARGC1B GLRX IL16 MAF1 ARHGEF6 FUCA2 RPL9 PPID FRYL PSMA1 OSBPL9 DTX1 ACAP1 WDR3 MTAP TP53INP1 TPST1 ABI2 HSPA12B MCM3 EPB41 SOD2 MPP1 DIPK1B NUP62 CIAO2B NPEPPS TFAM TMEM87A SNX20 LMBR1 FKBP1B NDUFS5 RPLP0 MIDN EIF5A2 ARPC1A TOX EIF3K RCL1 SMS PSMB10 SZRD1 PSAP MAP3K15 GNMT AIF1L CPVL SNRPD3 NRM CUX1 SLC38A4 TUFM PEDS1 CBFB PSMC6 GET4 NRXN1 ATAD2B PEPD FAM13B JAK1 NR3C1 VPS39 PIK3R2 ERCC1 KCTD8 NDUFB5 CYBA ZBTB7B CKS1B LIPA METAP1 OPHN1 BHLHE40 UBR5 RP2 IRS1 SREBF2 NDUFS2 GM2A AP1G1 TM9SF2 PFKFB3 SLC31A1 SNX17 SSB IPO5 RER1 GTPBP4 SERP1 TGIF1 SUPT4H1 BTG2 NOC4L ODC1 AP1S1 TIMM17A SUMO4 MKI67 PI4K2A RNF44 TFEB RASGRP4 ADAM19 RTCA GP1BB RPS18 KIF11 TLR3 CLTC SELENOF POLR2K NDUFA3 CHMP1B XPO7 ZMYND11 PACSIN3 TPM1 IL10RB MEIS1 PRMT1 RRP1 RPL30 RHAG VPS37C SLC16A3 ACOT7 GNPDA2 WDR82 TPTE UBE2V1 PDE7A PDIA6 ITGA5 RAB14 OTUD4 NDRG2 GP9 AMDHD2 SLC6A2 CWC15 RPS21 KMT2A TCP11L2 SERINC1 PTPN22 COMMD3 SOCS1 RTN3 ANKRD44 NCF1 ORMDL2 FAM120A ARG2 RACK1 NT5E IDE SMOX GOSR2 LGALS3 SLC25A39 CHCHD10 DYM CPN1 HEATR1 DNPEP BTF3 SPAG7 MYB PPP6C MZT1 UFM1 ABCC5 SNX25 PXK PSMB7 SOD1 GPR137 NDUFC1 TXN ASCC1 TAF15 NSA2 ATP5PD NOLC1 MTPN PPP1R1B HIVEP1 ILK SPI1 SAP30L UBB ZEB2 COPG2 NDUFS6 MYMK PSMD8 BLVRB TCF12 ABCB9 UQCR10 POLR1G UBE4B TMEM59 SLC16A10 TMEM258 CDC7 HK1 DYNLT3 SPCS2 NUPR2 CFP NDUFB6 SGTA LMNA NIPSNAP2 RRP12 RPIA TOMM7 AP1S2 PSMB2 AKR7L TNFRSF11A LBR TMEM165 BAHCC1 PPP2R1B SF3B6 CELF2 EML3 PGM1 TFDP2 RTN4 TIAL1 AK3 EEF2 DOCK11 RASSF5 LRFN5 GARNL3 NDUFA11 CAST ABCA3 EIF3L MIF ATP5MG FAM120C LARP1B SLC25A11 PYCARD CHD8 BIRC6 CTSH WLS UBL3 TMEM106A NOSIP LCMT1 SEC61B PRCP MAP4K5 TXNDC5 MYCBP2 KNL1 SYK FDX1 NFKBIE SGK3 DHX15 CCNG2 APBB1IP TBCB NUBP1 CCNA2 NBAS SLC38A5 NFE2L3 SRRM2 MRPS30 TBC1D10B SRM GNL2 CTSB SELENBP1 MRPL20 MRPL36 RPS3A COX7B ATP6AP2 RAC2 DDX17 FKBP5 RPTOR DCUN1D5 FRMD8 RSPRY1 PRIMPOL FARSB ABHD16A RPL18A TMEM263 MCM2 MORF4L2 FOXA2 CLIC2 ERP44 SRGN KAT7 RPL39 FAM32A FKBP2 SRRM1 ATP5MK GNB1 RHBDF1 SP6 PPP4R3A CYB5A CRIP1 MROH1 RPL8 FKBP4 FOXO3B PIK3C2A SLC30A7 PALLD BIRC2 EIF3F ARRDC2 SNX5 HERC2 UCHL5 PIM2 COX17 ERH PIK3CB AK6 USP7 ADH5 RAD1 RPS27A NDUFB8 LPP DDIT4 MOB3A EIF3C SKP1 POU2AF1 SDHAF4 SLBP TXNDC12 SIDT2 LASP1 TLR6 ERBIN HLX PDHB PSEN1 SLA2 TMED7 SH3KBP1 PLEK SNRPF CPSF3 S100A12 STX12 CREB3 UNC13D PRDM4 KGD4 RPS3 MPC1 EIF2S2 VPS29 TAX1BP3 GATA3 RASGRP2 NDUFA5 WSB1 EIF4EBP3 EMC3 PHTF1 SEC24B IFNAR1 TOMM20 BUD31 RPS5 UBE2Z LMAN1 PFN1 VDAC3 RPS10 SLC39A8 MYBL2 AGPAT3 GATAD2A IER3IP1 UQCRB TCEA3 UBE2C HSD3B7 LCLAT1 SULT6B1 AKT2 PIN1 RBMS1 NDUFS1 KLHL8 NPLOC4 CSNK1G1 RPS9 EIF3E AK4 TTC39C JAK3 NIPBL TMUB1 AIFM1 STK10 SLC29A2 NOL9 SUDS3 PDIA4 PIK3IP1 MAFA TFEC VAMP7 CSF3R NDUFB3 CASP7 CLTA TNIP1 SNX3 SERF2 UQCRC1 CHAC1 RASSF1 IL6R XPC EFTUD2 YIPF4 ARHGDIG PGP HNRNPDL LAMTOR3 S1PR4 SELP RBM47 TMED2 TMCO1 ME2 CDS2 SDHA DBI TTC3 TM7SF3 PFN2 HELLS MRPL28 PDCL AIP FNIP1 CEBPA TRAPPC2L SF3B3 NFE2 BSDC1 CCDC12 VPS26C CHMP2A ALDH18A1 RPL36AL MRPS2 CD37 UAP1 KRR1 GINS4 JAKMIP1 MED6 ARB2A DAZAP2 HPRT1 DDX18 PGPEP1 PIK3AP1 IFRD2 SLC36A1 EEF1G IL6ST REEP5 ANKRD54 FGR CHD7 NCOR2 PDCD6IP CSE1L RNASEH2A RCC2 TASOR2 GIGYF1 RPL10 CBFA2T3 RPL22L1 SYNE1 EPS8L2 ANKRD11 EIF3G BROX SLX9 MAN2B1 NUDT5 FGFR1OP2 DNAI3 CERS5 PWP1 KLF3 DAD1 RPL13 S100Z RPL37 HSF2 HMGN3 RBM39 CLCN3 NECAP2 KRT8 HACD2 MLX UROD NCAPG NDUFA10 RAB20 WASHC2C COQ10B VMP1 MRPS14 TAF10 UBE2H WBP2NL EGR1 PSMD3 FAM133B CYB5R1 LSM4 RPS11 NFKB2 SNRPD1 GSTP1 PRKAA1 PET100 REPS1 WEE2 SLC35F1 PREX1 ME1 CCT5 RPL3 ACVRL1 TMBIM4 CIB1 MIMS2 RASAL2 APEX1 ZAP70 OSTC VAT1 RNF213 RPN1 UBC CNOT6L SNX4 TBC1D5 ACP1 LCP1 PTPRC ZBTB20 RPL14 ATP8A2 NUCLEOLIN MCM4 BDH2 BCAT2 GNPDA1 RNF181 EIF4A3 HYAL3 SIAH1 IMPDH2 NUS1 USP2 RAB2A HK2 GDI2 GPAT3 SGK2 AQR ATP5F1E NAA40 ARHGAP1 STX5 YWHAE RBM28 UGT1A1 F5 ESCO2 EIF5A PDCD6 UBAP2L EIF5 LAPTM4A ABHD12 ADD2 PGK1 OST4 DTYMK UBXN7 CIAO1 SLC25A5 CTNNB1 SH2B1 AMMECR1 LSM6 TST RPL41 NRROS HSPD1 FXYD1 INPPL1 HERPUD2 DCAF13 RAN USP8 ZFAND5 HMGN2 CKS2 DDOST P2RY13 ZUP1 UBALD1 DDX6 SDCBP2 ATP5F1A ATG16L1 TPST2 HSD17B7 MPHOSPH8 DPP7 CDCA4 OPTN KIFC1 MAP2 SLC35F6 MKRN1 ZNF296 ATP11B ANP32E STAU2 CALCOCO2 LPIN1 COX8A SDF2L1 IFRD1 ZAR1 ACSL3 TMEM214 ACO2 FTL RPL13A HSPA5 TEC CCDC124 PAK1IP1 WBP11 NFYA GAPDH ABTB1 PPT1 NOP53 B2M MDM2 NFE2L2 SULF2 RNF111 BLCAP RIDA ABCA2 PNRC2 VDAC1 ERO1B GABARAPL1 NASP RPS15 LTV1 RPL21 CTSK OAZ1 STX10 CLIC3 UTY APRT TMED10 P2RY10 SPCS1
Column: CTM2-12-e689-s003.xlsx-2l_zebrafish-Unnamed_1
Caption: Supporting Information  Click here for additional data file

Genes (290): SETDB1 E2F3 MLX NFKB1 SMARCC2 DNAJC1 NFE2L1 CREB1 HMGXB4 XBP1 CIZ1 ARID4B ZNF292 IRF9 SFPQ ZNF395 SREBF2 GCFC2 TSC22D3 ZNF384 DNAJC2 PIAS1 RLF ATF4 ADNP2 ARID5A ATF1 ZNF207 ZNF865 ZNF787 PBX2 LRRFIP2 IRF3 TP53 ZNF217 ZEB1 CARHSP1 ZBTB7A LCOR NFYB BAZ2B ARID4A CSDE1 YY1 BCL11B KMT2C PIAS2 JARID2 BAZ2A ATF6 RCOR1 ZFP69B NFATC2 CDC5L POU2F2 TFDP2 SMARCE1 ETV3 FOXP1 ATMIN TFAM IKZF5 NFE2L2 ZBTB48 LYAR ZNF618 ZNF655 TSC22D4 CAMTA1 IRF2 ZBTB37 BCL6B UBTF PREB ZNF212 YBX1 L3MBTL3 REL ZNF644 PRDM2 MBD3 LEF1 MBD1 NFYA TADA2A DBP MLLT10 TSC22D1 NRF1 RUNX3 THRA MYC SON BATF CEBPD ELF2 ZNF827 ZNFX1 NFATC3 RELB SP2 ZNF24 ZNF7 ZNF512 AKNA ZNF263 ZNF407 FOXO1 CTCF ZNF236 ZBTB11 RELA KLF13 FOXN2 ZNF274 LCORL CREBRF IKZF3 ZNF624 ZBED5 NFX1 KLF3 SP3 SMAD7 TFAP4 TERF2 NR4A2 GPBP1 ZBTB1 LRRFIP1 ZBTB38 ZNF511 ARID2 THYN1 ZFP69 PIAS4 MECP2 ZFP62 ATF6B TOX ZNF394 TOX4 JUND MYNN MAZ GLI4 IRF8 SMARCC1 THAP7 NCOR1 THAP12 YEATS4 NFATC1 TMF1 KHSRP TERF1 ZNF746 ZSCAN16 MYSM1 PMS1 ZBTB10 AFF1 SMARCAL1 STAT5A FOS BCLAF1 AEBP2 ZNF414 ZBTB44 ZBTB20 ZNF281 ARID5B ZNF800 WDHD1 HOPX BBX ZNF32 DMRTC2 IRF1 SMAD2 GPBP1L1 ZBTB35 RFXANK ID2 FOXN3 HIVEP1 NFIC ZFP36L1 AFF4 SRF GTF3A PURB TCFL5 CEBPZ GTF2I ZNF277 CUX1 ZKSCAN1 MBD2 IKZF1 ZNF622 PARP12 ZNF318 MXD4 MGA RBPJ ZBTB17 ZNF770 XPA MBD4 PAXBP1 HMGXB3 ZBTB25 RFX1 HIVEP2 HMBOX1 TCF25 SP1 HBP1 ZNF326 RERE ETV2 FOXJ3 PHB1 ZNF518A ZNF706 ZNF567 MEF2A ID3 GABPA MAX ZFP90 TCF12 E4F1 SATB1 JUNB USF2 THAP3 ZNF654 GATA3 ETS1 GABPB1 NCOA1 TGIF1 ADNP HMG20B SP4 SP100 YBX3 CDIP1 STAT1 HMGB2 MNT ZNF296 ELF1 ZHX1 CREB3 ELK3 ZBTB6 THAP5 MIER1 DMTF1 KLF2 FLI1 HIF1A TTF1 TRPS1 ZNF512B ZNF148 ZNF280D IRF7 NR3C1 NME2 RUNX1 ZNF358 NR1H2 CNBP PBRM1 ZNF609 SUB1 ZNF354A ZNF484 STAT3 PLEK AFF3 REST STAT4 TCF7 JUN KLF6
Column: CTM2-12-e689-s016.xlsx-7a_Cat-Cat_T_cells_linkList_0_01
Caption: Supporting Information  Click here for additional data file

Genes (76): IRF3 IRF1 JUN RARA SP100 YY1 ZNF414 HHEX LTF GFI1B NME2 NFKB1 PLEK IKZF1 ZNF512B REST TTF1 MIER1 RBPJ NR1H2 ZGPAT BCL6 HMGB1 MXD1 ZNFX1 ARID4A FOXN2 PIAS1 NR3C1 HMGB2 CUX1 KLF3 BACH1 GPBP1 ELF1 FOS CREBRF SPI1 CSDE1 SUB1 STAT3 TOX4 TCF25 KLF6 CREM KMT2C CDC5L RELB ARID5B ARID4B NCOR1 ARID3A BBX CTCF SP3 TSC22D4 REL NFE2 CNBP BAZ2B ZNF236 IRF2 TAX1BP1 RFXANK NFE2L2 STAT1 LRRFIP1 ETV2 DDIT3 ATF4 TMF1 RERE ETS2 MBD2 MECP2 JUNB
Column: CTM2-12-e689-s016.xlsx-7b_Dog-Dog_T_cells_linkList_0_01
Caption: Supporting Information  Click here for additional data file

Genes (1319): CAPZA2 C1RL CSNK1G1 CLK4 NR1H2 MYH9 OAS1 SELENOT PSMD7 UNC50 UBE2D2 OGT UBE2F BRD4 HPS3 RIPK1 GCNT2 CERT1 SLC25A5 KCNH7 EVI2B PSEN1 BZW1 RPS18 TMEM179B PON3 NUCLEOLIN NDUFV2 SFT2D1 PAXX ZDHHC18 RAB2A ANKRD54 SOS2 SIPA1 ABHD13 MYO9B ANKRD12 WBP2 RBM12 GADD45B VDAC3 NAMPT PAFAH1B1 LSM6 SNRPN MARCHF1 CAPG LMNB1 GYG1 OSTF1 RELL1 PPP2R5A VPS26B PNPLA6 RAMAC UBE2L3 GALK1 MXD1 TBXAS1 LYZ RAC1 LCP1 DNAJB1 LY96 TMBIM6 PTPN22 PSMB3 DPY30 EML4 ELL ZFP36 ADD1 TOX4 STK4 HNRNPH3 DNTTIP2 ZGPAT DGAT2 DDX3X FAU ODC1 RPL27 IFI35 PHF20L1 KDM7A GLIPR1 UBXN1 DYNC1LI1 CSK TMEM183A NDUFB8 JKAMP BRWD1 ARHGAP45 CPD FAR1 NDUFS5 SELENOF RAD21 PDCD2 NEDD8 PHACTR1 SERPINB1 MSN CCS RAB11FIP1 RPSA TNFSF10 TTF1 PRKACA DYNC1I2 MPP1 MORF4L1 LRRK2 ACTG1 ATP6V0A1 RNASEH2C TSG101 ITGAM DDX5 LY9 TLR2 MGST3 PSMB9 HK3 PABPN1 RBM8A CLEC5A DENND5A SEC11C ARHGAP15 RPL13A PNISR FCGR1A RPS23 TMEM120A S100P GPCPD1 HMBS POLR2F ZCRB1 SECISBP2L ANXA2 RPL7A GMIP OXR1 GTF2A2 LTF PTGR1 SP3 LYN TSPO VPS4B MFAP3L TM2D3 AMDHD1 CHD1 SNUPN CYP4F22 RGS19 WARS1 GALNT1 HMGB1 HSPA5 CRIPT UBE2B EIF4EBP1 PCYT2 SAP18 PHOSPHO1 KIAA0232 CAPZB ACAA1 FUCA1 EIF1B C5orf34 PDIA3 PYURF TBCA S100A11 WAS MRPL33 CYREN SEC61B IGSF6 TPM3 NCKAP1L STK38 NUMB UQCRQ UFM1 EEF1D NHP2 FARSB PLAU HSPA8 AZIN1 BTF3 CSF3R PCNP RERE YY1 SERF2 WASF2 IRAK4 SARAF RPL13 CALCOCO2 EZR ATP6V1B2 RIPK2 FOXN2 HK1 PHF1 SSR2 FTH1 BSCL2 HHEX IRF2 NKTR MRPL22 VDAC1 PAK2 TXNL1 ANAPC15 TRAFD1 SOD1 HVCN1 SLU7 CALM1 SYPL1 TMEM147 RPS26 PSMB5 RPS17 PTEN MRPS6 RSF1 FNTA LSM1 NCF4 ERGIC3 SPPL2A MYLIP GPX1 SSR3 RFXANK LXN CASP4 JMJD1C KAT8 UBB PSMA6 CXCR4 NACA LAPTM5 LRPAP1 CLTA RPL14 PPP4C ST13 RNASEK ATG3 DOCK8 PADI3 TMEM260 NDUFB3 SNRPB PRNP LSM14A SH3GLB1 TRAPPC5 PIR PFDN5 RPS12 DNAJA1 SQOR CSF1 PYGL ANKRD22 AIP GRINA KTN1 CIB2 PSME1 FBXO9 COMT PAK1 MYD88 PREX1 THOC7 ARL14EP SEC61G ALOX5 EPB41 QSOX1 PRKAG2 CNOT10 DOCK11 CCRL2 RO60 CIRSR PHF3 MYO1F CASP7 AKAP13 PLA2G7 LACTB ZFAND3 ARID3A BTF3L4 TRA2B SMCHD1 BID CPNE3 NPC2 EEF1A1 PSMG2 GLUL STK38L RPS21 GLRX MYCBP2 RGS18 ARG2 NME2 TNFSF9 SNTB2 DYRK1B KIZ TOMM6 RBMS1 EDEM2 SRP14 SP100 NFKB1 PPL TMOD2 CYLD NSFL1C HNRNPD SMARCA5 NMI TMEM134 DPYD MRPL52 PRRC2C DNAJC19 EIF1 ZSWIM6 RABGAP1L GABARAP INSIG2 RBM48 DTX3L MED19 CDK12 VIM PLP2 IGBP1 CILP2 ATP2B1 IQGAP1 LAMTOR2 MAPK1IP1L LGALS3 PLEK ATP5F1C PLAC8 RPS11 PHACTR2 PLIN2 LGALS1 HAAO NDUFS7 RPL24 EIF6 RPL35 EIF3F TMED5 VASP CFAP298-TCP10L CRLF3 PRDX6 NDUFB7 CSNK1D RPL28 PGM2 PSMD12 HEXB SAMD9L RPS15A RASGRP2 LENG1 EZH1 IL17RA HSBP1 EXOC6 TRAM1 DYNLT3 FTL UNC93B1 CARD19 SLC38A2 DOK2 IL18 NCBP2 RPL11 BANF1 SH2B2 MPC2 KDM5A MATR3 PFDN6 TMSB10 S100A8 APBB1IP CSTB RBBP6 EIF3G DOCK2 EEF1B2 KMT5A ESCO1 PDCD6IP TAX1BP1 SHOC2 NAA10 GABARAPL2 CSF2RA MGST1 PI4K2B UQCRC1 EIF4B ATP6V0E1 RTF2 IER5L SELENOS HCLS1 RALB PCNA MT-CO2 FXYD5 VPS29 PTPRC HMGN1 ARID4B KLF3 TIMP1 CUL3 RPL12 RALBP1 COA1 VPS36 TMC4 GPR137B LGALS9 LPGAT1 FEZ2 TANK RPL34 NANS CSDE1 GNAI3 PSENEN NUCB2 PABPC1 CIB1 CSGALNACT2 COPE RBM39 CCPG1 CA4 CRYBG1 MRPL27 PIGX GBP1 WDR83OS RPL5 C5AR1 UBE2V2 DHRS7 RPL35A LRIF1 GRAMD1A SLC25A3 DHX36 EIF4G3 EIF4A1 RPL22 RPL7 WDR1 ATP5IF1 REST UTP3 DEF6 CYTH1 PGLYRP2 SLC25A37 JAK1 PDLIM2 HACD4 JAK2 SOD2 EXOC7 RSU1 CEP350 ABTB1 SBNO2 RPL18 NFKBIA CHCHD2 MOCS2 TMEM167A RPS4X SNW1 OTULIN DERL1 CRIP1 TBC1D23 GADD45A NLRP3 RBM14 RNASEL LCP2 TPR RB1CC1 ATP1A1 TUT7 TGFBI BCAP29 SEPTIN7 PSME2 ALAS1 CD79A POLR1H TRIB1 GALNT3 TRAPPC2 IRF3 IKBIP AP2M1 TRDMT1 EPC1 MT-ND4 SNRNP200 TMEM140 RRP1B NFE2 GCC2 ARRB2 SKAP2 SKP1 MRPL20 TLN1 GRB2 RBPJ TSPAN2 SAMSN1 UBL5 TSPAN3 ATG4D JUN PM20D2 HCK DERL2 SUCO CREM NSUN6 ARID4A SRRM2 ARPC5 SS18L2 LTB CHMP2A RPN2 NFE2L2 TIPARP COX17 BCAS2 ZNF236 SHARPIN IER2 SLC12A9 NIN ROCK1 HNRNPM STX11 DCAF5 USP21 KMT2C FKBP1A RPS5 PTP4A2 NCOR1 BCL2A1 MIER1 VEGFA BACH1 XPO6 SNX10 PPM1H CD68 COX8A FLII ATP6V1C1 RAB11FIP2 OAZ1 RGS3 LIMK2 PSMD4 MBNL1 SRP19 PPT1 SRSF9 CTSH DUSP11 RPL36AL SLC25A6 EDF1 RPS27 BTG1 CYBA WDR45 RAB4B TOB1 STRAP ATF7IP YIPF4 GMFG LMAN2 RPLP0 LEPROTL1 TAF10 TWF2 SF3B2 ITM2B SELL ATP6AP2 UIMC1 IKZF1 SNRPD2 MTMR14 PSMB2 PHKG2 SLC25A29 MAPK1 WIPI2 NRBP1 ABHD2 SSH2 TFPT MARCKS SSBP1 TIMM8B ELF1 SSR4 RIPOR2 CYSTM1 ELOB RSAD2 CLIC1 MEA1 GPN3 ACAP1 HERPUD1 NDUFB2 LSP1 RPL15 SELPLG ACIN1 TRAK2 MRPL34 SRGN PTPN6 EIF4G2 ITGB7 BAZ2B ISCU PPIG JAML PSMD8 ARGLU1 ORAI2 SUGT1 TSPAN8 GRN PPM1D TIMP2 BTG2 GRK6 TSR3 ARPC3 SMIM12 LEPROT SDHB CSNK1A1 COTL1 MOB1A CACYBP PKN1 SVIL RGS2 RBX1 PDXK GNAI2 CYB5R4 P4HA1 RHBDD2 RABAC1 EMP3 TOP1 PCMT1 RTF1 PIK3R5 ABHD17A LRG1 RPL32 NUDT9 GTF2B KIF5B CD63 ANKRD11 CREBRF ETS2 SELENOW PPP4R3B PGRMC1 RAB10 FLOT1 COA6 TNFRSF1A HDAC2 CFP EMB TKT NDUFA2 NUP98 PRPF6 LAPTM4A RPS10 SERTAD3 SPCS3 BUD23 PTPN1 TSTD1 TGFB1 HPRT1 MDH1 APOBR ERLEC1 KLF6 SEPTIN9 FRA10AC1 SPSB2 SH2D3C TERF2IP AOAH GSDMD IFI44 ATP6V0B GRIPAP1 PRPF40A CCNDBP1 STAT3 TPI1 KRT10 MCTP2 MIA3 FAM204A DEGS1 ABRACL POR MRPL44 CYRIB TRAF6 JUNB ARPC4 TMEM154 PPP1R2 UBA6 NDUFS6 FMNL1 TBPL1 GPSM3 SH3BGRL3 NDUFB11 ARFRP1 ANXA1 TIMM29 ACSL4 TUBB4B CTSB NEK9 SARNP PGD RAB7A AP1S2 RIOK3 CCDC167 B2M HSPB1 SLC25A33 HNRNPU GOLPH3 RPS19BP1 TAPBP NINJ1 SNX3 TXNIP HERC6 CDC42 FBXL5 ZNF512B WBP4 CHD2 RAP1A RIT1 TSEN34 CIRBP SNRNP27 UBE2J2 NIBAN1 ERP44 PLXNC1 LRP8 RAB8B NIPBL HDGF PRKCB ANAPC11 RASAL3 SPAG7 FERMT3 UBE2M TIAL1 PRICKLE2 ARL3 DYNLRB1 SAT1 IK SNRK GRK2 CDC123 PSAP ARPC2 FNBP4 KDM6B EPSTI1 UBE2H DOK3 PPP2R5C RNF13 STEAP4 MKKS TXNRD1 MT-CO1 SCAF11 RAB27A SLA STK17A TAF12 HIPK3 U2AF1L4 LAMP2 VMP1 RNF146 TMEM165 TRIR DNASE1L1 PTMA SLC6A6 MARK2 ZFAND5 RPS24 NDUFB9 NUCB1 OAS2 TCIRG1 STMP1 RRAGD MRPL14 SH3BP1 EIF4E2 CNBP QDPR LLPH DDA1 RPS13 ELOA MTDH HNRNPK RNF10 TAP1 FCER1G STK17B CHCHD10 GGH TBK1 BNIP2 TAF7 SRPRA NDFIP1 TM2D1 CD47 SEC11A STAT1 RCSD1 DCTN2 SMDT1 USP15 PAPOLA PDCD10 CDC42EP3 TMEM71 DHDDS RESF1 SRPK2 NME7 LPCAT2 HM13 RPL21 PNP CDA CNN2 LRRFIP1 BASP1 VSTM1 CLINT1 CISD2 SLC11A1 ARHGDIA PACSIN2 PPP1CC AGPAT2 PPP1R35 ETFA NDUFA6 CNPY3 BPTF SHKBP1 CHSY1 ARPC1B GNG10 RAB9A RPS3 ATP5F1B SH3KBP1 CSF2RB NDUFS8 ELOC RHEB STBD1 MED29 RNF181 PDZD8 PTPN2 TRAPPC2L NTAN1 KRTCAP2 ADRM1 YTHDC1 BDH1 LYG1 TRIM8 TNRC6B VDAC2 CD55 THRAP3 HP1BP3 SMAP1 ACTR3 MAPK14 PPP1R12A USP8 MT-CO3 CCNI EIF4A3 PPP1CA STXBP2 LRP10 SORT1 OSER1 MAN1A1 FADS1 ZNFX1 UQCRB RPL9 CXCL8 TSC22D4 CALML4 PPA2 BRI3 DEK GNB1 EAPP FGL2 H2AZ1 SERPINE2 BBX PPP3CA RAP2C BRD2 MORC3 MIEN1 CGGBP1 ACP5 PGLYRP1 DENND1C ARID5B ZC3H15 EFCAB8 EHD1 GPBP1 ATF4 VPS28 QPCT NSD3 ADCY4 UBXN4 RAB21 MFAP1 AP2S1 UBE2R2 TPT1 ATP5F1E GSN SRSF11 STX8 SEMA4D NT5C3A ARHGAP30 NBR1 MAPK13 MILR1 CYTIP NFKBIB PGLS PFN1 FOS RPL23 NDUFA12 RMND5B BAZ1A UBE2V1 DDIT3 DDIT4 SUCLG1 NDUFA8 COX4I1 UBE2Q1 ACTR2 RPS27A AKIRIN2 YPEL3 PFDN2 TMEM70 CD4 IWS1 ENTPD1 SNX2 CTCF TOPORS RBM25 ENPP5 TLR4 TCF25 BORCS5 PSMA7 CNTRL COP1 SMG1 TMCO1 SORL1 CORO1A CUL5 CA13 PPP4R1 ASPSCR1 VAMP8 EIF4A2 CD37 STARD3NL ALOX5AP TMF1 CMIP ISG20 HOOK3 FEM1C PHIP DPM1 UBR2 RAB11A TOR1AIP1 CDC40 PDK3 FAM107B SIRT5 SSU72 GNB2 WAPL MGAT4A PLAUR SLC25A24 SERPINA1 RARA RSRC2 PRELID1 KIAA0513 OPTN MSRB1 PSIP1 RPS15 SRSF5 PJA2 ESD ASPH SNF8 NR3C1 VCP RNF130 DNAJC3 DDX60 ADD3 REL RAB14 SMAP2 LYST RPS14 IL13RA1 MECP2 CDK3 AP1M1 PAIP2 ARFIP1 S100A12 SF3B1 ADGRE5 DYRK3 UBN1 LBR DBI RELB DDX17 MBD2 ACTB IGFLR1 TUBA1B FES BRD7 MICU1 CYBB CCDC186 IL18BP PIAS1 DCTN3 ATOX1 PTPRE RNF168 DYNLT1 DUSP12 SUB1 SMIM20 TRAF7 HNRNPAB MVP PPP1R3B PDE6D MAP2K2 RPL8 CYP27A1 FUNDC2 UQCC2 SUDS3 GNAS IFIT2 RPS8 ISG15 CAT ATP6V1F SEC14L1 PMEPA1 RPL36A-HNRNPH2 COMMD6 HMCES FAS RPL22L1 SYK DIAPH2 TPST2 NDUFS2 UBA52 BIN2 MDP1 OCIAD1 CEP20 AIF1 ASXL1 GFI1B MT-ATP6 SLC39A7 CAST HSP90AB1 SPINT2 PSMB6 SEMA7A ETV2 PPP4R2 TBC1D1 SUMO2 RPL10A CELF2 CD2BP2 LACTB2 HNRNPA2B1 OGFRL1 SELENOK ARHGAP24 TLK1 SNX6 SF3B6 KBTBD7 ILK ENO1 KCMF1 FYB1 RBM34 BCL6 ZNF830 LAMTOR4 PSMB1 HSP90B1 CCM2 MMADHC EIF2S3 H2AC18 FDX1 HSP90AA1 RIGI AS3MT ACSS1 PSMB10 CHMP4B MX2 PDE4B ANP32A ATP5PF COX5A SCARB2 SUPT4H1 NDUFB4 MCPH1 TMEM59 IRF1 STK10 AAMDC RPS7 RPL19 ADGRE3 GNS YWHAB ARSG H2AZ2 DUSP1 KDM5B FIS1 NFKBID CRNKL1 STXBP3 PLBD1 RHOA KMT2E PRSS57 CFL1 TREM1 ETHE1 SDHAF2 KRAS MARK3 ANTXR2 EIF3K H3-3A EXOSC4 HMGB2 LCN2 SGK1 ZNF414 GAPDH TRMT112 CSNK2B PSMB4 GNG11 STAG2 KIN MCL1 UBE2K CUX1 HNRNPUL1 TRIM25 SLTM AP3B1 CWC25 IL16 GGNBP2 ANKRD13A PLCL2 COX5B MSL1 RPS28 CD48 NAP1L4 RTN3 MBOAT1 CDC5L SPI1 SRI PSTPIP2 RPS6
Column: CTM2-12-e689-s016.xlsx-7b_Dog-Unnamed_1
Caption: Supporting Information  Click here for additional data file

Genes (37): HIVEP2 ZNF24 RUNX3 VEZF1 YBX3 ZEB1 PIAS1 RUNX2 GATA3 BCL11B RORA LEF1 MGA PBRM1 HMGXB4 TOX FLI1 PRDM2 GTF2I JUN LCOR FOS SUB1 ZNF148 ARID5B PRDM1 DNAJC2 TFAM ETV6 HIVEP1 FOXO1 DDIT3 MYBL1 ZBTB11 DNAJC1 ZBTB38 RBPJ
Column: CTM2-12-e689-s016.xlsx-7c_Goat-Goat_T_cells_linkList_0_01
Caption: Supporting Information  Click here for additional data file

Genes (441): DYNC1H1 RUNX3 PLEKHA1 S100A11 SLC2A3 YBX3 PRDM1 R3HDM2 HMGXB4 MCOLN2 MATK SENP7 SDAD1 RIGI FAM76B HERC6 ATP2B1 DKC1 ZFP36 CYTH1 ETV6 PIAS1 ANXA1 DEK SYNCRIP OTUD4 PFDN1 MDH2 UBE2H DIS3 MYO9B RABL6 XPO1 AFDN EPRS1 VPS36 NEB TARS1 IPCEF1 RRBP1 ISG15 ALMS1 EIF4G1 IL2RB CD247 RAB11FIP2 S100A4 SNW1 RPAP3 PABPC1 ITGA6 SMAP2 PPIB S100A10 BLK NBR1 FKBP5 MCL1 APAF1 SLC4A1AP ANXA3 ARL4A BCL11B ZC3HAV1 GTPBP4 LAS1L OSBPL8 STIM1 PSMD7 EIF3H SORL1 VIRMA SYNE2 FTH1 TPM2 NOM1 C21orf91 DDIT3 IVNS1ABP CWC27 TXNIP ANP32E CST3 S100A13 CHD6 PLAC8 SLK GLS CEP162 PAFAH1B3 PDE4B GOLIM4 IFIT1 EMC7 SMC4 FOXO1 SUB1 SRP19 ADGRG5 GPX1 MICU1 HSP90AB1 SPATS2L MALT1 CWC25 ZMAT2 RPLP0 SMG1 TIAM1 ENY2 NIBAN1 SKIC3 GATA3 FAM13B PUDP H1-4 RORA USP1 CHD8 ZRSR2 IL7R NDUFA1 OPTN ITGA4 TTC3 COTL1 LTB TOX MLLT3 EIF4A2 PHF20 CKAP4 WHAMM SOD1 ITGA1 CANX PSMA3 HSPA5 SAMHD1 VEZF1 DNMT1 DDX52 THRAP3 HAVCR2 MTDH SAT1 IFI6 GBF1 GOLGA4 ZBTB11 PSMB7 KMT5B SSR3 WDR33 CEP57 MPHOSPH10 SECISBP2 THOC7 ME2 RFC1 FDPS HIVEP2 PPIP5K2 ACBD3 NFKBIZ ZFR WDR70 LYST EMP3 CADM1 NARS1 USP8 ARAP2 SCAPER NASP SLBP DST CCDC18 ASH1L RALGPS2 HIVEP1 NFKBIA PCM1 IFT81 IL10RA RANBP1 ZEB1 PPP1R16B R3HDM1 MCUB PRDM2 BRD8 ATAD2 SAMD9 RACK1 EIF1AX SNRPB2 MPHOSPH8 RABGAP1 SEC61A1 LEF1 MACROH2A1 SETX SPCS3 CLK4 FLI1 TGS1 APLP2 BIRC3 FKBP3 SAMSN1 ZDHHC20 AKR1A1 INO80 TXNL1 MGA CEP290 TCOF1 TFAM CEP164 CCT2 MYBL1 FSAF1 ITGAL CD44 VIM STRN3 SRPK1 PIP5K1B RBM38 EML4 CEP170 NOLC1 CSPP1 DDX27 DIAPH1 ZNF24 CCSER2 CXCR4 RPAP2 MPHOSPH9 DNAJC3 LRRCC1 TRAK2 CCDC91 DNAJC1 TAOK3 DARS1 DR1 ACTR2 TAF4B ARPC1B CPNE3 ICOS EPB41 PFKP KRR1 PTPN6 ARID5B TLK2 CD69 FAF1 AHI1 MTPN PDCD4 JUN ACTB CD84 IQGAP2 PHAX MYO5A ZCCHC9 CALM2 RCAN3 IFIT3 DNAJC7 SFMBT2 RUNX2 TALDO1 SH3GLB1 ROCK2 SERPINB1 TLE5 OAS1 NEMF SUZ12 SLC20A1 MYO9A TRMT6 EIF2A REV3L RBL2 DDX18 FOS CCPG1 RRM1 CRNKL1 SYNE1 ITCH KLRK1 RBPJ SYTL2 HIPK3 ZC3H13 NUCB2 B4GALT1 CORO1A NSFL1C CD4 CD3E RPL36A CDK5RAP2 CTSS VPS13C ACTG1 DGKA SPTLC2 DUSP1 NDUFS4 ECE1 IDI1 TM9SF3 CSRP1 NDUFS5 FKBP11 RPS20 PRPF3 GTF2I KIDINS220 TLK1 TRIB2 TIMP1 RANBP2 RGS1 HCST TMEM156 CFAP54 PARP1 CDKN1B SETD5 CIB1 PTPRR RETREG1 TPM4 ATE1 TDRD7 SPPL2A EEA1 MOV10 SH2D1A TOPBP1 TAF3 PRPF6 LCK MAPRE2 CAPZA2 PBRM1 FYB1 AIFM1 EIF5B IL21R BRWD3 PCF11 GRB2 CCDC186 CD9 INPP4B GBP5 NDFIP2 ESCO1 IFIT2 CALR GMPS BDP1 DYNLRB1 SEPTIN2 F2R PDIA3 NBEA MYO1G RNF19A AHNAK LCP1 SLF1 UXT ITGB1 RPS18 WASL WWP1 CAPN7 SUPT6H RTF1 NCOA2 H2AZ2 PIK3C2A RB1 AP2S1 SSR4 NIFK BCLAF3 MX1 NDUFS6 MDFIC TOMM70 ZNF148 CD6 TREML2 CEP350 NDUFA12 OCIAD2 LCOR CCDC66 PIH1D1 PRDX4 PECAM1 CASP8AP2 PPP4R3B PARP9 NDUFA8 RGS10 VAV1 ATP6V1D HSPD1 PPIG ARHGAP10 DNAJC2 DTX3L HSP90AA1 IPO5 ATP4B SASH3 GBP2 SELL HSP90B1 ZBTB38 ARHGEF6 CD2 TUBA1B MDN1 LAP3 ESF1
Column: CTM2-12-e689-s016.xlsx-7c_Goat-Unnamed_1
Caption: Supporting Information  Click here for additional data file

Paper: PMC8800483 (part 10 of 12)
